Paper: PMC8975675
Gene lists read by software from the paper's tables and supplementary files (Rummagene). Names were converted to human gene symbols, whatever the organism studied; row order is not kept.

Column: CMMM2022-7422383.nxml--Target_gene
Caption: fever through Dayuan Decoction. Information on the key targets and degrees is presented in **Table 2**  Key targets summary displayBCL2L1TP53BadCASP8CASP3BAXIL-10TNFIL-6FTBBCL2MCL1CXCL8
Genes (11): BAX, BCL2, BCL2L1, CASP3, CASP8, CXCL8, IL10, IL6, MCL1, TNF, TP53
